Source: Rummagene, which extracts columns of genes from supplementary tables. Genes are given as human symbols even where the study used another organism, and not in the table's order.

Genes (10): BLOC1S3, CAT, GNE, GRHL3, HP, INTU, LIF, LIPH, UBN1, UBXN11
Column: 12891_2025_9270_MOESM1_ESM.pdf-0-Unnamed_1; 12891_2025_9270_MOESM3_ESM.pdf-0-Unnamed_1

Paper: PMC12639793
